Paper: PMC2735864
Gene lists read by software from the paper's tables and supplementary files (Rummagene). Names were converted to human gene symbols, whatever the organism studied; row order is not kept.

Column: v1.xml-Table_1-Gene_alias
Genes (7): LTA, NFKB1, TRAF5, RIPK1, TRAF2, TNF, TRADD

Column: v1.xml-Table_4-Gene
Genes (12): TRADD, NFKB1, CFD, TNF, IKBKB, TNFRSF1A, REL, TRAF2, RIPK1, LTA, TRAF5, CHUK
